Paper: PMC9436096
Gene lists read by software from the paper's tables and supplementary files (Rummagene). Names were converted to human gene symbols, whatever the organism studied; row order is not kept.

Column: pone.0273675.s001.xlsx-Demografi-Inisial_1
Caption: (XLSX)  Click here for additional data file
Genes (27): KRT7, KRT37, KRT19, KRT23, KRT20, KRT39, KRT16, KRT1, KRT14, KRT15, KRT25, KRT9, KRT3, KRT10, KRT18, KRT27, KRT24, KRT34, KRT4, KRT36, KRT32, KRT38, KRT31, KRT5, KRT17, KRT40, KRT26
